Paper: PMC7917111
Gene lists read by software from the paper's tables and supplementary files (Rummagene). Names were converted to human gene symbols, whatever the organism studied; row order is not kept.

Column: fmed-07-613518.nxml--Gene_name
Caption: The genes that were amplified and the primers that were used are listed in **Table 1**  Primers used for quantitative PCRSDHAATF4CHOPsXBP1ATF6HSPA5
Genes (5): ATF4, SDHA, HSPA5, ATF6, DDIT3
